Paper: PMC4860012
Source: Rummagene, which extracts columns of genes from supplementary tables. Genes are given as human symbols even where the study used another organism, and not in the table's order.

Column: v1.xml-Table_1-Gene_Name
Genes (13): NR3C1 SFTPC SFTPD SCNN1G CRH HSD11B2 SCNN1A CRHBP CRHR1 SCNN1B HSD11B1 SFTPB SERPINA6
